Paper: PMC10615143 (part 3 of 6)
Gene lists read by software from the paper's tables and supplementary files (Rummagene). Names were converted to human gene symbols, whatever the organism studied; row order is not kept.

Column: iovs-64-13-40_s002.xlsx-Interneuron-gene
Caption: (Fig. 3F). CSIDE then provides differential expression results split for each individual cell type (**Supplementary File S1**)  Supplement 2
Genes (1506): AAK1, AAMP, AARS1, AASDHPPT, ABAT, ABHD10, ABHD17A, ABHD8, ABI2, ACADM, ACAP3, ACOT13, ACOT7, ACP1, ACSL3, ACTR10, ACTR2, ACYP1, ACYP2, ADAR, ADARB1, ADD2, ADGRL1, ADRM1, AFDN, AFF4, AGAP3, AGPAT1, AIG1, AIP, AKAP11, AKAP6, AKAP8L, AKIRIN1, AKR1B1, AKT1, AKT2, AKT3, AKTIP, ALDOA, ANAPC11, ANAPC13, ANAPC15, ANAPC5, ANK2, ANK3, ANKRD11, ANKRD13D, ANKRD40, ANP32A, ANP32B, AP1B1, AP1M1, AP2A1, AP2A2, AP2B1, AP2M1, AP3D1, AP3S2, APBA1, APBA2, APBB1, APC, API5, ARCN1, ARF1, ARF3, ARF5, ARFGAP1, ARFGAP2, ARFIP2, ARFRP1, ARGLU1, ARHGAP21, ARHGAP23, ARHGAP35, ARHGEF12, ARHGEF7, ARID1A, ARID1B, ARL2, ARL2BP, ARL8A, ARLN, ARMCX3, ARPC5L, ASMTL, ASPNAT, ATCAY, ATG13, ATG4B, ATG9A, ATN1, ATOX1, ATP2B1, ATP2B2, ATP2C1, ATP5F1B, ATP5MC1, ATP5MC2, ATP5MC3, ATP5ME, ATP5MF, ATP5MG, ATP5PB, ATP5PF, ATP6AP2, ATP6V0A1, ATP6V0B, ATP6V0C, ATP6V0E2, ATP6V1A, ATP6V1B2, ATP6V1C1, ATP6V1D, ATP6V1E1, ATP6V1F, ATP6V1G1, ATP6V1G2, ATP9A, ATPAF1, ATRX, ATXN10, ATXN2L, ATXN7L3, ATXN7L3B, B3GAT1, B3GAT3, B4GAT1, BABAM1, BAD, BAG6, BANF1, BAP1, BASP1, BAZ2A, BCL2L2, BCLAF1, BECN1, BEX1, BEX2, BEX3, BEX4, BEX5, BLCAP, BLOC1S2, BLTP1, BMI1, BNIP3, BOD1, BOLA3, BPNT2, BRWD1, BSCL2, BTF3L4, BUD23, BUD31, C11orf58, C12orf76, C18orf32, C19orf53, C1QBP, C1orf122, C9orf78, CA11, CABP1, CALB2, CALCOCO1, CALM2, CALY, CAMK2D, CAMK2N1, CAMK2N2, CAMLG, CAMSAP2, CAMTA1, CAND1, CANX, CAPZB, CARTPT, CASC3, CBX5, CBX6, CBX7, CCDC12, CCDC47, CCDC85B, CCDC88A, CCDC92, CCM2, CCNDBP1, CCNI, CCNL2, CCT2, CCT5, CCT6A, CCT7, CD320, CD47, CDC123, CDC16, CDC37, CDC42, CDC42BPA, CDC42EP4, CDC50A, CDIP1, CDK16, CDK5R2, CDKN2D, CELF1, CELF4, CENPX, CEP15, CERK, CFDP1, CFL1, CFL2, CGGBP1, CHCHD1, CHCHD2, CHCHD5, CHD2, CHD3, CHID1, CHLSN, CHMP1A, CHMP2A, CHMP3, CHMP4B, CHMP5, CHTOP, CIC, CIRBP, CISD1, CISD2, CISD3, CIZ1, CKAP4, CKAP5, CKB, CLASP1, CLASP2, CLCN4, CLCN6, CLEC11A, CLIP3, CLIP4, CLPP, CLPTM1, CLSTN1, CLTA, CLTB, CMAS, CMC2, CMPK1, CNBP, CNIH1, CNPY2, CNRIP1, CNTN1, CNTNAP2, COA1, COA3, COA5, COMMD4, COPA, COPB2, COPE, COPG1, COPRS, COPS4, COPS5, COPS6, COPS7A, COPS8, COPS9, COPZ1, COQ4, COX11, COX17, COX20, COX4I1, COX5A, COX6C, COX7A2, COX7A2L, COX7C, COX8A, CPEB4, CPLX2, CPNE1, CPSF6, CREBL2, CRELD1, CRMP1, CRY2, CS, CSDE1, CSE1L, CSKMT, CSNK1A1, CSNK1D, CSNK1E, CSNK1G2, CSNK2A1, CSNK2B, CTBP1, CTBP2, CTSA, CTSF, CUEDC2, CUL3, CUTA, CUX1, CWC15, CXXC5, CYB5B, CYFIP2, DAZAP1, DBP, DCAF11, DCAF8, DCTN1, DCTN2, DCTN3, DCTN5, DCTN6, DCXR, DDHD2, DDT, DDX17, DDX24, DDX6, DEAF1, DEF8, DENND5A, DEXI, DGCR2, DGUOK, DHPS, DHX30, DHX9, DIRAS1, DIRAS2, DLD, DLGAP4, DMAC1, DMTN, DNAJA2, DNAJB14, DNAJB2, DNAJB6, DNAJC10, DNAJC19, DNAJC5, DNAJC6, DNAJC8, DNER, DNM1, DNM1L, DNM2, DPM2, DPM3, DPP7, DPY30, DPYSL2, DPYSL4, DRG1, DTX3, DUSP26, DUT, DVL1, DVL3, DYNC1I2, DYNC1LI2, DYNLL2, DYNLRB1, DYNLT2B, DYRK1A, EBNA1BP2, ECHS1, ECSIT, EDF1, EEF1A2, EEF2, EFCAB14, EI24, EID1, EIF1AX, EIF1B, EIF2A, EIF2B5, EIF2S2, EIF3F, EIF3M, EIF4A2, EIF4E, EIF4G2, EIF4G3, EIF4H, ELAVL1, ELAVL3, ELOB, ELOC, EMC10, EMC3, EMC4, ENOPH1, ENSA, ENY2, EPM2AIP1, EPN1, EPS15, ERI3, ERP29, ERVK3-1, ESRRA, ETFB, ETNK1, EWSR1, EXOC7, EXOSC6, FAAP20, FAIM2, FAM120A, FAM168A, FAM168B, FAM219B, FAM32A, FAM50A, FARSA, FASTK, FBH1, FBRSL1, FBXL15, FBXL16, FBXL5, FBXO11, FBXO21, FBXO3, FBXO9, FBXW11, FDX1, FEM1B, FEZ1, FH, FKBP4, FKBP8, FLOT1, FLYWCH2, FMC1, FNDC3A, FOXN3, FRY, FUBP1, FUNDC2, FXR2, FYTTD1, G3BP1, G3BP2, GABARAPL2, GABBR1, GAD1, GAK, GALNT1, GAMT, GANAB, GAPDH, GAS6, GBF1, GDAP1, GDI1, GDI2, GGNBP2, GHITM, GIT1, GLG1, GLRX3, GLRX5, GLYR1, GNA11, GNAS, GNAZ, GNG7, GNPAT, GNPTG, GOLGA2, GOLGA8A, GOLM1, GORASP2, GPBP1, GPI, GPR12, GPR162, GPRASP1, GPS1, GPS2, GRHPR, GRIA4, GRSF1, GSK3A, GSK3B, GSTA4, GTF2A2, GTF2F1, GTF2H5, GTF2I, GTF3A, GTPBP1, H1-0, H1-10, H2AZ2, H3-3A, HABP4, HACD3, HAGH, HARS1, HCFC1R1, HDAC2, HDAC5, HDAC6, HDDC2, HDGFL3, HDHD2, HECTD1, HECTD4, HERC1, HGS, HIF1A, HIGD2A, HIKESHI, HINT2, HIPK1, HIPK2, HLF, HMGB1, HMGN2, HMGN3, HMOX2, HNRNPA2B1, HNRNPA3, HNRNPC, HNRNPD, HNRNPDL, HNRNPK, HNRNPR, HNRNPU, HNRNPUL2, HP1BP3, HPCAL1, HRAS, HSBP1, HSD17B12, HSD17B14, HSF1, HSPA12A, HSPA13, HTRA1, HUWE1, IARS1, IDH3A, IDH3B, IDH3G, IDS, IER3IP1, IFI27L1, IGF1R, IGIP, IGSF8, IK, ILF3, IMP4, INPP5J, INTS10, INTS11, IPO13, IPO5, IPO9, IQSEC1, IRF2BP2, IRF3, ISCA1, IST1, ITFG1, JAGN1, JCAD, JKAMP, JTB, KAT8, KCTD2, KDELR1, KDM3B, KEAP1, KHDRBS1, KIAA0232, KIAA0319L, KIAA0513, KIAA1191, KIF1A, KIF1B, KIF3A, KIF5B, KIF5C, KLHDC3, KMT2A, KPNA1, KPNB1, KTN1, KXD1, LAMTOR1, LAMTOR2, LAMTOR3, LAMTOR4, LAMTOR5, LANCL1, LARP1, LARP6, LARS1, LCMT1, LDHB, LDOC1, LETMD1, LGALS8, LIN7B, LINGO1, LMBRD1, LMO4, LNP1, LNPEP, LONP1, LPIN1, LPL, LRPAP1, LRPPRC, LRRC47, LSM1, LSM10, LSM2, LSM3, LSM4, LSM5, LTAP1, LUC7L, LUC7L2, LUC7L3, M6PR, MAB21L1, MACF1, MACROH2A1, MADD, MAF1, MAGED1, MAGEF1, MAGOH, MAN2C1, MANBAL, MAP2K2, MAP3K13, MAP7, MAP7D1, MAPK1, MAPK1IP1L, MAPK8IP1, MAPK8IP2, MAPK8IP3, MAPK9, MAPRE2, MAPRE3, MAPT, MARK3, MARK4, MAST1, MAX, MAZ, MBD3, MBNL2, MCF2L, MDH2, MEAF6, MECP2, MED15, MED29, MED4, METTL26, MFN2, MGARP, MIF, MKKS, MKLN1, MKRN1, MLF2, MLLT1, MLLT6, MMP24OS, MOAP1, MOB2, MOCS2, MORF4L1, MORN2, MPC1, MPC2, MPRIP, MPV17, MRFAP1, MRFAP1L1, MRPL10, MRPL12, MRPL17, MRPL18, MRPL2, MRPL20, MRPL21, MRPL22, MRPL24, MRPL28, MRPL33, MRPL34, MRPL4, MRPL41, MRPL43, MRPL51, MRPL55, MRPL57, MRPS11, MRPS18B, MRPS18C, MRPS21, MRPS23, MRPS24, MRPS26, MRPS33, MRPS34, MRPS7, MSI2, MSL1, MSRB2, MT-ATP6, MT-ATP8, MT-CYB, MT-ND1, MT-ND4L, MT-ND5, MTCH1, MTCH2, MTDH, MTFR1L, MTIF3, MTPN, MTURN, MTUS1, MTX2, MVD, MXD4, MYCBP2, MYL6B, MZT2A, MZT2B, N4BP2L2, NAA10, NAA20, NAA38, NAB1, NACA, NAGK, NAP1L1, NAP1L3, NAP1L5, NAPA, NAPB, NAPG, NARF, NAXE, NBDY, NBEA, NBR1, NCAM1, NCBP2, NCKAP1, NCOR2, NDEL1, NDFIP1, NDN, NDRG1, NDRG4, NDUFA10, NDUFA11, NDUFA12, NDUFA13, NDUFA2, NDUFA3, NDUFA5, NDUFA6, NDUFA8, NDUFA9, NDUFAB1, NDUFAF3, NDUFAF8, NDUFB10, NDUFB11, NDUFB2, NDUFB6, NDUFB7, NDUFB8, NDUFB9, NDUFC1, NDUFC2, NDUFS1, NDUFS2, NDUFS3, NDUFS4, NDUFS5, NDUFS6, NDUFS7, NDUFV1, NDUFV3, NECAP1, NEDD8, NENF, NFASC, NGRN, NHP2, NIPSNAP2, NISCH, NKTR, NLGN2, NOL7, NOMO1, NONO, NPEPPS, NPLOC4, NPTN, NR1D1, NR1D2, NRBP1, NREP, NRIP3, NRSN2, NRXN3, NSA2, NSD3, NSF, NSMF, NT5C, NT5C3B, NTRK2, NUBP2, NUCKS1, NUCLEOLIN, NUDC, NUDCD3, NUDT14, NUDT16, NUDT16L1, NUDT21, NUDT3, NUMA1, NUTF2, OBSL1, OCIAD1, OGA, OGFR, OGT, OLA1, OPTN, OSBPL2, OTUB1, OTUD5, OXR1, P4HTM, PA2G4, PABPN1, PACS2, PACSIN1, PAFAH1B1, PAFAH1B2, PAIP2, PALM, PAM16, PAPOLA, PARK7, PARP6, PAX6, PCBD1, PCBP3, PCDH9, PCM1, PCMTD1, PCNP, PCP4, PCSK1N, PCYOX1, PDAP1, PDCD5, PDCD6, PDHB, PDK2, PDXK, PDXP, PDZD11, PEA15, PEF1, PEPD, PER3, PEX19, PFDN1, PFDN2, PFDN4, PFDN6, PFKM, PGAM1, PGP, PGRMC1, PHC1, PHF20, PHPT1, PHYHIPL, PI4KA, PI4KB, PIGS, PIGT, PIN1, PIN4, PIP4K2B, PIP4P1, PIP4P2, PIP5K1C, PITHD1, PJA2, PKD1, PLEKHA3, PLEKHA6, PLEKHB2, PLEKHJ1, PMM1, PMPCB, PNISR, PNKD, PNMA1, PNMA8A, PNN, POGK, POGZ, POLD2, POLDIP2, POLR1D, POLR2B, POLR2E, POLR2G, POLR2I, POLR2J, POLR2K, POP7, PPFIA2, PPFIA3, PPIA, PPIE, PPM1A, PPM1B, PPM1K, PPME1, PPP1CC, PPP1R11, PPP1R12B, PPP1R12C, PPP1R1A, PPP1R2, PPP1R7, PPP2CA, PPP2R1A, PPP2R2D, PPP2R5B, PPP3CB, PPP4R3B, PPP5C, PPP6R2, PPP6R3, PRAF2, PRDX5, PRELID1, PREPL, PRKACA, PRKACB, PRKAR1A, PRKAR1B, PRKCB, PRKCZ, PRKDC, PRMT1, PRMT2, PRP4K, PRPF19, PRPF6, PRPF8, PRRC2A, PRRC2B, PRRC2C, PSAP, PSIP1, PSMA1, PSMA4, PSMA5, PSMA7, PSMB1, PSMB2, PSMB3, PSMB4, PSMB5, PSMB6, PSMB7, PSMC1, PSMC3, PSMC4, PSMC5, PSMC6, PSMD1, PSMD11, PSMD12, PSMD13, PSMD14, PSMD2, PSMD3, PSMD4, PSMD6, PSMD7, PSMD8, PSME3IP1, PSMF1, PSMG2, PTGES2, PTGES3, PTN, PTOV1, PTPA, PTPMT1, PTPN11, PTPRA, PTPRF, PTPRG, PTPRN2, PUM1, PUM2, PURB, PVALB, QRICH1, RAB11A, RAB11B, RAB14, RAB18, RAB1A, RAB1B, RAB2A, RAB31, RAB3A, RAB5B, RAB6A, RABEP1, RABL6, RAD21, RAD23A, RAF1, RALY, RAN, RANBP1, RANBP2, RANGAP1, RANGRF, RAP1GAP, RAPGEF1, RB1CC1, RBBP4, RBBP7, RBCK1, RBFOX2, RBM10, RBM17, RBM25, RBM39, RBM4, RBM42, RBM5, RBMX, RBPJ, RBX1, RCN2, RCOR3, REPIN1, RERE, RETREG2, RETREG3, REX1BD, RGS3, RHOQ, RIC8A, RING1, RNASEK, RNF126, RNF145, RNF146, RNF157, RNF167, RNF187, RNF220, RNF5, RNH1, RNPS1, RORB, RPA1, RPA3, RPAIN, RPN2, RPRD1A, RPS19BP1, RPS6KA2, RRAGA, RSL24D1, RSRC2, RTCB, RTF2, RTL8A, RTL8C, RUNDC3A, RUSC1, RUSC2, RXRB, SAE1, SAFB, SAFB2, SAT2, SCAF11, SCAMP5, SCAND1, SCAP, SCARB2, SCD5, SCG2, SCOC, SCRN1, SCYL1, SDHA, SDHB, SDHC, SDR39U1, SEC16A, SEC23A, SEC61G, SEC62, SELENOF, SELENOT, SEM1, SENP6, SEPHS2, SERBP1, SERINC1, SERP2, SET, SEZ6L2, SF1, SF3A1, SF3B1, SF3B2, SF3B3, SF3B5, SGTA, SGTB, SH2B1, SHARPIN, SHTN1, SIGIRR, SIX3, SKA2, SKIC8, SKP1, SLC12A7, SLC22A17, SLC24A2, SLC25A1, SLC25A3, SLC25A36, SLC25A39, SLC25A4, SLC25A46, SLC30A9, SLC39A13, SLC39A6, SLC41A3, SLC4A3, SLC6A1, SLC9A6, SMARCA2, SMARCA4, SMARCA5, SMARCB1, SMARCD3, SMARCE1, SMDT1, SMIM13, SMIM14, SMIM19, SMIM26, SMIM29, SMIM7, SMPD4, SNCB, SND1, SNF8, SNRK, SNRNP200, SNRNP25, SNRNP70, SNRPA1, SNRPC, SNRPD1, SNRPD2, SNRPD3, SNRPE, SNRPF, SNRPN, SNU13, SNX1, SNX17, SNX5, SOD1, SON, SPAG7, SPAG9, SPART, SPCS2, SPCS3, SPG7, SPIN1, SPRYD3, SPSB3, SPTAN1, SPTBN4, SREBF2, SRM, SRP19, SRP68, SRP72, SRPRA, SRRM1, SRRM2, SRSF1, SRSF11, SRSF4, SRSF9, SS18, SSB, SSBP2, SSBP3, SSBP4, SSNA1, SSR1, SSRP1, SSU72, ST3GAL5, STAG2, STIP1, STK11, STK25, STK35, STMN1, STMP1, STRAP, STT3B, STUB1, STX16, STX5, STX7, STX8, STXBP1, SUCLA2, SUCLG1, SUGP2, SUGT1, SUMO1, SUMO2, SUMO3, SUN1, SUPT16H, SUPT5H, SUPT6H, SURF1, SV2A, SYBU, SYF2, SYN1, SYNCRIP, SYNE1, SYNJ1, SYNPR, SYT1, SYT11, SZRD1, TAF7, TAF9, TAGLN3, TANC1, TAOK1, TARDBP, TAX1BP1, TBCA, TBL1XR1, TCEA1, TCEA2, TCEAL2, TCEAL3, TCEAL7, TCEAL8, TCF25, TCP1, TERF2IP, TFG, TGOLN2, THOC7, THRA, THRAP3, TIA1, TIAL1, TIMM10, TIMM13, TIMM17B, TIMM23, TIMM8B, TM2D3, TM9SF3, TMBIM6, TMED10, TMEM106B, TMEM127, TMEM130, TMEM141, TMEM160, TMEM167A, TMEM167B, TMEM183A, TMEM208, TMEM222, TMEM245, TMEM259, TMEM33, TMEM59L, TMEM63B, TMEM9B, TMOD2, TMX4, TNIP1, TNKS2, TNPO1, TNPO2, TOLLIP, TOMM20, TOMM22, TOMM5, TOMM70, TPM3, TPRG1L, TRAP1, TRAPPC12, TRAPPC3, TRAPPC4, TRAPPC5, TRAPPC6A, TRIM37, TRIM44, TRIM8, TRIP12, TRIR, TRMT112, TRPC4AP, TSC2, TSNAX, TSPAN5, TSPAN7, TSPYL1, TSR2, TSR3, TTC1, TTC19, TTC3, TTC7B, TTC9B, TUB, TUBA4A, TUBB2A, TUBGCP2, TUFM, TUSC2, TUSC3, TXNDC15, TXNL1, TZMP1, UBA1, UBAC1, UBE2D2, UBE2E2, UBE2G1, UBE2G2, UBE2H, UBE2I, UBE2J2, UBE2K, UBE2L3, UBE2M, UBE2Q1, UBE2QL1, UBE2V2, UBE2Z, UBL3, UBL5, UBQLN1, UBR3, UBR5, UBTF, UBXN1, UBXN6, UFC1, UGP2, ULK3, UPF1, UPF3A, UQCRC1, UQCRC2, UROS, USF2, USO1, USP11, USP14, USP22, USP33, USP34, USP47, USP5, VAPA, VAT1L, VDAC2, VDAC3, VEGFB, VMA21, VPS13C, VPS26A, VPS26B, VPS28, VPS29, VPS39, VPS4A, VPS51, WAC, WASF3, WASHC1, WASHC3, WASL, WBP11, WBP2, WDR13, WDR33, WDR6, WDR82, WDR83OS, WIPI2, WNK1, WRNIP1, WSB2, XPO1, XRCC5, XRCC6, YARS1, YIF1B, YIPF3, YIPF4, YPEL2, YPEL3, YTHDC1, YWHAB, YWHAE, YWHAG, YWHAQ, YWHAZ, YY1, YY1AP1, ZBED11, ZBTB38, ZBTB4, ZBTB7A, ZC3H15, ZEB2, ZER1, ZFAND3, ZFR, ZFTRAF1, ZFYVE27, ZMIZ1, ZMYM2, ZMYND11, ZNF207, ZNF32, ZNF358, ZNF428, ZNF483, ZNF580, ZNF706, ZNHIT1, ZRANB1, ZRANB2, ZYG11B

Column: iovs-64-13-40_s002.xlsx-Melanocyte-gene
Caption: (Fig. 3F). CSIDE then provides differential expression results split for each individual cell type (**Supplementary File S1**)  Supplement 2
Genes (1041): AAMP, ABLIM1, ACADVL, ACTG1, ACTR10, ADH5, ADIPOR2, ADNP, ADRM1, AEBP1, AGPAT2, AHCYL1, AHSA1, AK3, AK6, AKIRIN1, AKIRIN2, AKR1B1, AKT1, ALDOA, ALKBH5, AMD1, AMFR, AMZ2, ANKRD10, ANKRD11, ANKRD40, ANXA11, ANXA2, ANXA5, AP1M1, AP1S2, AP3S1, APH1A, API5, ARCN1, ARF1, ARF6, ARFGAP1, ARFGAP2, ARFIP2, ARFRP1, ARHGDIA, ARID1B, ARIH1, ARIH2, ARL6IP4, ARL8B, ARPC1A, ARPP19, ATF4, ATG12, ATG3, ATG4B, ATN1, ATOX1, ATP13A3, ATP1A1, ATP2A2, ATP2B4, ATP5MC2, ATP5PB, ATP5PO, ATP6V0D1, ATP6V1B2, ATP6V1C1, ATP6V1G1, ATRAID, ATXN2L, AUP1, AZIN1, BABAM1, BACC1, BAP1, BCL6, BCL7B, BCL7C, BCLAF1, BECN1, BLOC1S2, BMI1, BOD1, BORCS7, BRD4, BRI3, BRK1, BTF3, BTF3L4, BUD23, BUD31, C11orf58, C12orf57, C14orf119, C19orf53, C6orf62, C9orf78, CALCOCO1, CALR, CALU, CAMLG, CAPN1, CAPN2, CAPRIN1, CAPZB, CAVIN1, CBX7, CCDC12, CCDC124, CCNDBP1, CCNI, CCNL1, CCT2, CCT4, CCT5, CCT7, CCT8, CCZ1, CD2BP2, CD47, CD59, CD63, CD81, CD99, CDC123, CDC16, CDIPT, CDK2, CEBPB, CELF1, CFDP1, CGGBP1, CHD2, CHID1, CHKB, CHLSN, CHMP1A, CHMP3, CHMP4B, CHP1, CHPT1, CHTOP, CIAO1, CIC, CIRBP, CIZ1, CLCN7, CLDND1, CLIP4, CLK1, CLTA, CMPK1, CNBP, CNIH1, CNOT1, CNPPD1, CNPY2, COMMD6, COMT, COPB1, COPB2, COPRS, COPS2, COPS4, COPS8, COQ10B, COX7A2L, CPSF6, CREBL2, CREBZF, CRK, CRTAC1, CRTAP, CSDE1, CSE1L, CSNK1A1, CSNK1E, CSNK1G2, CSNK2A1, CTBP1, CTDNEP1, CTDSP2, CTNNB1, CTNND1, CTSA, CTSF, CTSK, CTSL, CTTN, CUL3, CWC15, CYB5R1, CYGB, CYP27A1, DAZAP2, DCAF8, DCT, DCTN6, DDIT3, DDX39B, DDX3X, DDX42, DDX5, DDX6, DEAF1, DHX15, DHX30, DHX9, DLD, DLGAP4, DNAJA2, DNAJB6, DNAJC4, DNAJC7, DNAJC8, DNM2, DPM2, DPP7, DRAP1, DUT, DVL1, DVL3, DYNC1LI2, DYNLL1, DYRK1A, EBNA1BP2, ECH1, ECSIT, EDF1, EDNRB, EEF1B2, EEF1G, EEF2, EGLN2, EI24, EIF1, EIF1AX, EIF1B, EIF2A, EIF2B5, EIF3A, EIF3B, EIF3D, EIF3E, EIF3F, EIF3G, EIF3H, EIF3K, EIF3L, EIF3M, EIF4A1, EIF4A2, EIF4B, EIF4G1, EIF4G2, EIF4H, EIF5, EIF5A, EIF6, ELAVL1, ELOC, EMC2, EMC3, EMP1, ENY2, EPS15, ERI3, ERVK3-1, ESD, ESYT2, ETF1, ETFA, ETFB, ETNK1, EWSR1, EXOC7, FAM120A, FAM32A, FAM50A, FAM89B, FAM91A1, FARSA, FASTK, FAU, FBH1, FBL, FBXL3, FBXO11, FBXO3, FBXO7, FBXW5, FDX1, FEM1B, FKBP5, FKBP8, FLII, FLNA, FLOT1, FLYWCH1, FMN1, FSTL3, FUBP1, FUS, FXR1, FYN, G3BP1, G3BP2, GABARAP, GAK, GANAB, GBE1, GDI2, GGNBP2, GLG1, GLRX3, GLRX5, GLS, GLYR1, GNA11, GNB2, GNG10, GNL1, GNPTG, GOLGA2, GOLGA7, GOLGB1, GOLPH3, GPAA1, GPAT4, GPBP1, GPR137B, GPR143, GPRC5B, GPS1, GPS2, GPX3, GRSF1, GSK3A, GSPT1, GSTA4, GSTM3, GSTO1, GTF2A2, GTF2F1, GYG1, GYPC, H1-10, H2AC25, H2AJ, H2AZ1, H3-3B, HABP4, HACL2, HADHA, HADHB, HAX1, HBA1, HBA2, HBB, HDAC2, HDGF, HDLBP, HEBP1, HECTD1, HEXA, HEXB, HGS, HHATL, HIBADH, HIGD2A, HIPK2, HMG20B, HMGA1, HMGN2, HNRNPA0, HNRNPA1, HNRNPA2B1, HNRNPA3, HNRNPAB, HNRNPC, HNRNPD, HNRNPDL, HNRNPF, HNRNPH1, HNRNPH2, HNRNPH3, HNRNPK, HNRNPL, HNRNPM, HNRNPR, HNRNPU, HNRNPUL2, HP1BP3, HSD17B14, HSPA12A, HSPA13, HSPA5, HSPA9, HTATSF1, HUWE1, IAH1, IARS1, IDH3B, IFI16, IGF1R, IGSF8, ILF2, ILF3, IMP3, IMP4, IMPDH2, INTS11, IP6K1, IPO13, IPO5, IPO7, IPO9, IRF3, ISCU, ITGB1BP1, JAGN1, JTB, KCNAB2, KDELR1, KDM3B, KDSR, KHDRBS1, KIAA1191, KIF5B, KLHDC3, KPNB1, KRT10, KXD1, LAGE3, LAMTOR1, LAMTOR3, LAPTM4A, LASP1, LGALS3BP, LGMN, LITAF, LMNA, LOC102724023, LONP1, LONP2, LPIN1, LRPAP1, LRPPRC, LRRC41, LRRC47, LRRC75A, LSM1, LSM2, LSM3, LSM7, LTAP1, LUC7L, LUC7L2, LYPLA2, MAF1, MAGOH, MAP2K3, MAP3K6, MAP7D1, MAPK1, MAPK1IP1L, MAPK3, MAPKAPK2, MARCHF6, MARCKS, MARCKSL1, MARK3, MAZ, MBD3, MBD6, MDH2, MED15, MED29, MED4, METTL9, MFSD12, MLANA, MLF2, MLLT1, MOB2, MORF4L1, MORF4L2, MRFAP1, MRPL2, MRPL20, MRPL21, MRPL22, MRPL23, MRPL32, MRPL33, MRPL38, MRPL43, MRPL52, MRPS15, MRPS18C, MRPS7, MSL1, MT-ATP6, MT-CO1, MT-CO2, MT-ND2, MT-ND3, MT-ND4L, MTCH1, MTFR1L, MVP, MXI1, MYO9B, N4BP2L2, NAA20, NACA, NARF, NAXE, NBL1, NBR1, NCKAP1, NCOA4, NCSTN, NDEL1, NDUFA10, NDUFA11, NDUFA13, NDUFAF3, NDUFAF4, NDUFAF8, NDUFC2, NDUFS3, NDUFS4, NDUFS5, NDUFV2, NEDD4L, NELFE, NEU1, NFE2L2, NGRN, NISCH, NME2, NME4, NOAZFP, NOLC1, NOMO1, NOP53, NOSIP, NPLOC4, NPM1, NPTN, NR1H2, NRBP1, NSA2, NUCB1, NUCLEOLIN, NUDC, NUDT21, NUFIP2, NUMA1, NUPR1, NUTF2, OAT, OCIAD1, OGFR, OS9, OSBPL9, OSTM1, OTUB1, OTUD5, P4HB, PA2G4, PABPC4, PAIP1, PAPOLA, PARP6, PCBP1, PCBP2, PCNP, PDCD4, PDCD6, PDCD6IP, PDXDC1, PEPD, PEX19, PFDN2, PFDN4, PFDN5, PGRMC2, PHB1, PHB2, PHF1, PHF10, PHLDA1, PIGT, PIP4P1, PLEKHM2, PLS3, PLXNB2, PMEL, PMPCB, PNPLA2, PNRC2, POGZ, POLD2, POLDIP2, POLR1D, POLR2B, POLR2C, POLR2F, POMGNT1, PPDPF, PPIE, PPP1R11, PPP1R12C, PPP2CA, PPP2CB, PPP4C, PPP4R3B, PPP6C, PPP6R3, PQBP1, PRDX1, PRDX4, PRKAR1A, PRMT2, PRP4K, PRPF31, PRRC2A, PSMA1, PSMA2, PSMA3, PSMA5, PSMA6, PSMB1, PSMB2, PSMB4, PSMB7, PSMC1, PSMC2, PSMC3, PSMC4, PSMC6, PSMD11, PSMD12, PSMD3, PSMD4, PSMD6, PSMD8, PSMF1, PSMG2, PTBP1, PTEN, PTGES3, PTOV1, PTPRM, PTTG1IP, PUF60, PUM1, QPCT, QRICH1, QSOX1, RAB11B, RAB1A, RAB1B, RAB21, RAB5B, RAB6A, RAB7A, RABGGTB, RACK1, RAD23B, RAF1, RALY, RAN, RANBP1, RB1CC1, RBBP7, RBCK1, RBM10, RBM25, RBM3, RBM39, RBM4, RBM42, RBM5, RBM8A, RBMX, RETREG2, RETREG3, RHOBTB3, RHOQ, RING1, RNASEK, RNF10, RNF114, RNF126, RNF146, RNF181, RNF5, RNF7, RNH1, RNPS1, RPA1, RPL10A, RPL11, RPL12, RPL13, RPL13A, RPL14, RPL15, RPL17, RPL18, RPL22, RPL23, RPL23A, RPL24, RPL26, RPL27, RPL27A, RPL3, RPL30, RPL31, RPL35, RPL36, RPL36A, RPL36AL, RPL37, RPL38, RPL39, RPL4, RPL5, RPL6, RPL7, RPL7A, RPL8, RPLP0, RPLP2, RPN1, RPN2, RPP21, RPS10, RPS11, RPS14, RPS15A, RPS16, RPS17, RPS18, RPS2, RPS21, RPS23, RPS25, RPS27, RPS27L, RPS29, RPS3, RPS4X, RPS5, RPS6, RPS7, RPS8, RPS9, RPSA, RRAGA, RRAGD, RSL1D1, RSL24D1, RSRC2, RSRP1, RTCB, RTRAF, RUSF1, RXRB, S100A13, SAFB, SAFB2, SAP30BP, SAR1A, SARNP, SAT1, SBDS, SCAF11, SCYL1, SDCBP, SDF4, SDHD, SEC11A, SEC16A, SEC22B, SEC31A, SEC61B, SEC61G, SEC63, SELENOH, SEM1, SENP6, SERBP1, SERPINB6, SERPINE2, SET, SF1, SF3A1, SF3B1, SF3B2, SF3B5, SF3B6, SFPQ, SGSM3, SH2B1, SHC1, SIGIRR, SIRPA, SIRT2, SIVA1, SKP1, SLC1A4, SLC25A1, SLC25A3, SLC25A33, SLC25A5, SLC25A6, SLC38A10, SLC39A14, SLC39A6, SLC39A7, SLC3A2, SLC6A15, SLC6A8, SLC7A5, SLC7A8, SLU7, SMARCB1, SMIM26, SMPD4, SMS, SNCA, SND1, SNF8, SNRNP70, SNRPA1, SNRPB, SNRPC, SNRPD1, SNRPD2, SNRPE, SNRPF, SNX1, SNX17, SNX5, SON, SORT1, SOX10, SPAG9, SPART, SPCS2, SPG21, SQSTM1, SREBF2, SRM, SRP68, SRP72, SRRM1, SRRM2, SRSF1, SRSF10, SRSF11, SRSF2, SRSF3, SRSF4, SRSF5, SRSF6, SRSF9, SS18, SSB, SSBP1, SSBP4, SSR1, SSR2, SSRP1, SSU72, ST13, STARD10, STAT2, STAT3, STAU1, STIP1, STK11, STK24, STOML2, STRAP, STUB1, STX5, STX7, SUB1, SUCLG1, SUGT1, SUMO3, SUN1, SUPT4H1, SUPT5H, SUPT6H, SURF4, SYNCRIP, SYNGR1, SYNPR, SZRD1, TAF10, TAF9, TALDO1, TAOK1, TARDBP, TBCA, TCEAL9, TCP1, TFE3, TFG, TIAL1, TIMM10, TIMM13, TIMM17A, TIMMDC1, TIMP2, TKT, TM2D1, TM9SF2, TM9SF3, TMBIM1, TMBIM6, TMED10, TMEM219, TMEM222, TMEM248, TMEM258, TMEM259, TMX2, TNFRSF12A, TNIP1, TNPO2, TOB2, TOLLIP, TOMM20, TOMM22, TOMM5, TOMM7, TOP1, TOR1AIP2, TP53INP2, TPD52L2, TPP1, TRA2B, TRAP1, TRAPPC3, TRAPPC6A, TRIB2, TRIM28, TRIM63, TRIR, TRPC4AP, TRPM1, TSG101, TSPAN4, TSPYL1, TSPYL2, TSR3, TTC19, TUBB4A, TUFM, TXNL1, TYR, TYRP1, UBA1, UBA2, UBA52, UBAP1, UBE2A, UBE2B, UBE2D2, UBE2D3, UBE2G1, UBE2I, UBE2J2, UBE2L3, UBE2M, UBE2N, UBE2Q1, UBE2R2, UBE2Z, UBQLN1, UBQLN2, UBXN1, UFC1, UFM1, UNC50, UPF1, UQCRC1, UQCRFS1, USF2, USO1, USP47, USP7, VAPA, VAT1, VCP, VDAC2, VIM, VMA22, VMP1, VPS26A, VPS28, VPS51, WAC, WARS1, WBP1, WBP11, WDR1, WDR13, WDR26, WDR33, WDR45, WDR6, WDR82, WDR83OS, WIPI2, WNK1, WSB2, XBP1, XRCC5, XRCC6, YBX3, YME1L1, YTHDF2, YWHAE, YY1, YY1AP1, ZBTB7A, ZFAND5, ZMAT2, ZMYM2, ZMYND11, ZNF106, ZNF207, ZNF358
